Source: Rummagene, which extracts columns of genes from supplementary tables. Genes are given as human symbols even where the study used another organism, and not in the table's order.

Genes (8): GAPDH DCT TYR POMC MC1R PTGS2 IL6 MITF
Column: foods-13-02943.nxml-Table_1-Primer

Paper: PMC11431299
